Paper: PMC13560022
Gene lists read by software from the paper's tables and supplementary files (Rummagene). Names were converted to human gene symbols, whatever the organism studied; row order is not kept.

Column: v1.xml-Table_4-Proposed_gene
Genes (8): KDM6B, VSIR, LAIR1, PTPN2, STING1, CEBPA, MERTK, MARCO
